Paper: PMC12553560
Source: Rummagene, which extracts columns of genes from supplementary tables. Genes are given as human symbols even where the study used another organism, and not in the table's order.

Column: 10792_2025_Article_3791.nxml-Table_2-Gene; 10792_2025_3791_MOESM1_ESM.docx-0-Gene
Genes (15): TIMP2 MEFV IRF5 MMP9 ETS1 MMP2 PTPN2 JAZF1 CXCL8 IL1RN PSMA3 CCL2 MMP1 TNF IL6

Column: 10792_2025_Article_3791.nxml-Table_3-Gene; 10792_2025_Article_3791.nxml-Table_5-Gene
Genes (13): PSMA3 TIMP2 MMP9 MEFV IRF5 CCL2 ETS1 IL1RN IL6 MMP2 TNF CXCL8 MMP1
